Paper: PMC5589615
Gene lists read by software from the paper's tables and supplementary files (Rummagene). Names were converted to human gene symbols, whatever the organism studied; row order is not kept.

Column: oncotarget-08-54708.nxml--Unnamed_0
Caption: As Table **3**  Kaplan-Meier analysis for CTCs markersKLK3lowhighARCYP19TUB1GDF15BIRC5RAB7SPINK1
Genes (6): AR, BIRC5, CYP19A1, GDF15, KLK3, SPINK1
